Paper: PMC9332739
Gene lists read by software from the paper's tables and supplementary files (Rummagene). Names were converted to human gene symbols, whatever the organism studied; row order is not kept.

Column: diagnostics-12-01801.nxml--Variables
Caption: p = 0.00574 were associated with a significant improvement in overall survival (Figure 3). **Table 2**  Coefficients based on a Cox regression analysis of the 10 Oncuria™ biomarkersHRSERPINA1ANGAPOECA9IL8MMP9MMP10SERPINE1SDC1VEGFA
Genes (11): MMP10, HR, APOE, CXCL8, CA9, MMP9, SERPINE1, VEGFA, SERPINA1, SDC1, ANG
